Paper: PMC11529244
Source: Rummagene, which extracts columns of genes from supplementary tables. Genes are given as human symbols even where the study used another organism, and not in the table's order.

Column: 12885_2024_13057_MOESM1_ESM.pdf-2-Gene_symbol
Genes (7): DYRK1B, GAPDH, MYC, SNAI1, SNAI2, SOX2, TBP

Column: 12885_2024_13057_MOESM2_ESM.xlsx-Gene_Table-SBHS-090Z; 12885_2024_13057_MOESM2_ESM.xlsx-Average_Cq-Symbol; 12885_2024_13057_MOESM2_ESM.xlsx-Average_Delta_Cq-Symbol; 12885_2024_13057_MOESM2_ESM.xlsx-2_-Avg_Delta_Cq-Symbol; 12885_2024_13057_MOESM2_ESM.xlsx-Fold_Change-Symbol; and 9 more
Genes (89): ACTB, AHNAK, AKT1, B2M, BMP1, BMP2, BMP7, CALD1, CAMK2N1, CAV2, CDH1, CDH2, COL1A2, COL3A1, COL5A2, CTNNB1, DESI1, DSC2, DSP, EGFR, ERBB3, ESR1, F11R, FGFBP1, FN1, FOXC2, FZD7, GAPDH, GEMIN2, GNG11, GSC, GSK3B, HPRT1, IGFBP4, IL1RN, ILK, ITGA5, ITGAV, ITGB1, JAG1, KRT14, KRT19, KRT7, MAP1B, MMP2, MMP3, MMP9, MSN, MST1R, NODAL, NOTCH1, NUDT13, OCLN, PDGFRB, PLEK2, PTK2, PTP4A1, RAC1, RGS2, RPLP0, SERPINE1, SMAD2, SNAI1, SNAI2, SNAI3, SOX10, SPARC, SPP1, STAT3, STEAP1, TCF3, TCF4, TFPI2, TGFB1, TGFB2, TGFB3, TIMP1, TMEFF1, TMEM132A, TSPAN13, TWIST1, VCAN, VIM, VPS13A, WNT11, WNT5A, WNT5B, ZEB1, ZEB2

Column: 12885_2024_13057_MOESM2_ESM.xlsx-Fold_change_sorted-Unnamed_1
Genes (71): ACTB, AHNAK, B2M, BMP1, BMP2, CALD1, CAMK2N1, CAV2, CDH1, CDH2, COL5A2, CTNNB1, DESI1, DSC2, DSP, EGFR, ERBB3, F11R, FGFBP1, FN1, FOXC2, GAPDH, GEMIN2, GNG11, GSC, GSK3B, HPRT1, IGFBP4, ILK, ITGA5, ITGAV, ITGB1, JAG1, KRT19, KRT7, MAP1B, MMP2, MMP9, MSN, NOTCH1, OCLN, PDGFRB, PLEK2, PTK2, PTP4A1, RAC1, RGS2, RPLP0, SERPINE1, SMAD2, SNAI1, SNAI2, SPARC, SPP1, STAT3, STEAP1, TCF3, TCF4, TFPI2, TGFB1, TGFB2, TIMP1, TMEFF1, TMEM132A, TSPAN13, TWIST1, VCAN, VIM, VPS13A, ZEB1, ZEB2
